Paper: PMC7450072
Gene lists read by software from the paper's tables and supplementary files (Rummagene). Names were converted to human gene symbols, whatever the organism studied; row order is not kept.

Column: 41598_2020_71096_MOESM1_ESM.xlsx-Table1_SS_vs_AA_RBC_lys-Gene
Caption: mass spectrometry to quantify changes in the proteome of RBC lysates (see Supplemental Figure **1**)  Supplementary Tables
Genes (252): NUP205 OXSR1 TRIM58 RHCE GAPVD1 HSPA1A EPX DIAPH1 ALDOC ALAD UBA1 PNP FASN MPO KPNB1 NME1 PRSS3 EIF2S3 TNRC6A ACTB CAND1 SPTA1 PPFIBP2 KRT16 H2BC12 AHNAK GSTO1 TGM2 CCT4 ACTN1 HBA1 CAPN1 HSP90AA1 WNK1 GAPDH TPP2 G6PD LYN DMTN UBA52 GMPR RNH1 KRT10 CUL1 TCP1 PEPD COL27A1 NAPRT CCT3 SNPH CKAP4 EPB41 UBE2O TTN ENAM HBG1 PRPS2 LTA4H DDB1 PAICS ANK1 RANGAP1 FSCN1 GCLC TPI1 TARS1 WDR81 ALDH16A1 EPB42 PTBP3 CROCC NPEPPS TNPO3 HBM FGB WDR1 DPP3 ALDH1A1 HSPA6 AP2A1 GCLM FAH PGD EIF4A1 FBXO7 GFUS SELENBP1 USP7 PSMC5 CARM1 CTSG PGM2 ABCB6 KRT6B KRT5 RHAG PSMD1 PSMD2 IPO9 H2AZ1 AHCY LTF IPO5 BLVRB KRT8 AP2B1 ATP2B4 H4C1 C3 PRDX2 CASP14 FLOT1 HSP90AB1 CCT6A HAGH HBD FERMT3 MSN A2M CA2 RIMS2 CLTCL1 GDI2 UROD KRT6A MPP1 CAT CCT7 HBB AMPD3 DNM2 USP15 USP9X CLTC PGK1 PRDX1 OLA1 RNF123 PDCD6IP TUBB4B CUL3 ENDOD1 CORO7 PFKL HPS1 KRT73 ANXA7 NRROS SPTBN4 EHBP1L1 STRN4 JUP BLVRA TTLL12 SPTAN1 MYH10 PKP1 GFM1 UBR4 PRR36 CDC42BPG KRT17 SHROOM3 LDHA PRSS2 EEF2 FH USP5 BPGM TLN1 MTHFD1 E4F1 KRT9 PAFAH1B3 SPTB TGM3 PAFAH1B1 PSMC1 SLC4A1 VCP STOM ADD1 HBE1 MYO7B HSPA4 GOT1 GTPBP1 APEH FLG2 TF ATIC ADSL EPB41L1 XPO1 HSPA8 ACLY RAN PFAS HRNR XPO7 ENO1 CA1 PTPA CCT8 PSMB5 PARK7 SLC2A1 PA2G4 HPRT1 TUBA1C KRT77 PSMA1 ALB IPO7 TKT FLOT2 PRKD3 MYH14 CCT2 PPP2R1A ESD PKLR AGO2 ACTA2 ACP1 PRDX6 RDX CCT5 KRT78 FLNB LDHB PSMD3 ALDOA PSMA6 KRT2 GSR HMBS ADD2 KRT1 PSMA7 KRT14 MYH9 CA3 PGM2L1 MDH1 EEF1A1 RRM1 FLNA IQSEC1 DHX9 HUWE1 DDI2

Column: 41598_2020_71096_MOESM1_ESM.xlsx-Table2_HU_treat_vs_SS_RBC_lys-Gene
Caption: mass spectrometry to quantify changes in the proteome of RBC lysates (see Supplemental Figure **1**)  Supplementary Tables
Genes (266): ZNF292 IPO9 HSPA8 CA1 JMJD1C GCLC UBA1 ADD1 RPSA ACTB PGM2 TPP2 ANK1 FLG2 AP2A2 MTHFD1 ALDH1A1 TGM2 HSP90AA1 ALDOC UBAC1 TCP1 ATP6V1A CAND1 WARS1 FLNA NAPRT LTF USP7 H4C1 FSCN1 SPTBN2 TRIM58 H2BC12 RIC8A STRN4 GAPDH PSMD3 KRT6A SLC2A1 TNPO3 HRNR ATIC ALB IDE HSPA1A USP9X KRT16 BLVRB PPFIA1 SSH3 PRDX6 TTLL12 TUBB4B ALAD CCT7 ENO1 RTEL1 GMPR RHCE LDHA HSP90AB1 DDB1 CARM1 ATP5F1A GAPVD1 GTPBP1 PAFAH1B3 AGO2 FAH DDI2 MPO SNPH RANGAP1 KRT6B KRT19 DNM2 AHNAK PA2G4 ABCE1 USP5 LTA4H KRT73 SHROOM3 SPTB GDI2 KRT2 HPS3 PGD PNP PSMC1 PRPS2 HBG1 PACRG MSN TARS1 THBS1 ABCB6 WDR1 PGM2L1 HBE1 EPB42 VARS1 PSMA7 FBXO7 KRT77 PRDX1 IPO7 GSTO1 DMTN NME1 CAT ACTN1 HMBS UROD CASP14 PFKL WNK1 UBR4 PARK7 TLN1 TPI1 AHCY CCT8 PFKM VCP HPRT1 KRT10 H2AZ1 COL27A1 PAICS TLR10 ANXA7 CCT4 CA2 PSMD1 CLTCL1 SPTBN4 UBE2O MPP1 GFUS XPO7 BPGM KRT1 TGM3 AK1 PRDX2 NPEPPS PSMA1 EPB41 PEPD FERMT3 TNRC6A LDHB WDR81 PRDX4 PSMD2 LCP1 CLTC CCT2 DPP3 ACP1 TMEM200A EPX MYH9 CCT6A BLVRA USP15 SELENBP1 CCT3 MYH14 MYH11 UBA52 NAP1L1 KPNB1 TUBA1C IPO4 SLC4A1 SPTAN1 HBG2 MYH10 HAGH HBA1 KRT78 IPO5 EEF2 ADGRL3 TNPO2 KRT5 PKLR HBM APEH CUL3 MDH1 RRM1 PPP2R1A CTSG FLNB AP2A1 ALDH16A1 AP2B1 EIF5A TKT FASN GOT1 CAPN1 PRR36 CLCN3 EEF1A1 KRT8 ANXA3 JUP DHX9 QSOX1 KRT17 SPTA1 KRT14 ESD PFAS TTN ADD2 HSPA4 CCT5 RNH1 KRT9 PGK1 TFRC XPO1 PDCD6IP PRSS3 IQSEC1 DIAPH1 DCTN1 EIF4A1 HSP90B1 DSP HBB FLOT2 STOM G6PD HPS1 RNF123 CA3 PSMA4 ADSL EIF2S3 PKP1 HUWE1 PCMT1 EZR CDC42BPG HBD COL7A1 PSMB5 ACLY PRSS2 GSR ALDOA CORO7 CCDC88B GCLM CROCC BLTP1 RAN AARS1 GLRX3

Column: 41598_2020_71096_MOESM1_ESM.xlsx-Table3_SS_vs_AA_MP-Gene
Caption: mass spectrometry to quantify changes in the proteome of RBC lysates (see Supplemental Figure **1**)  Supplementary Tables
Genes (329): SHROOM3 MYH14 SEMA7A H4C1 KEL CLTC PRDX3 AP2A2 ANXA1 CANX SEC22B LRRC70 GLIPR2 IGL STX7 ACLY LCN2 S100A8 ALAD PRDX6 TUBA1C SERPINA1 RAB10 CLTCL1 PRTN3 CCT2 HADHA ENDOD1 SPTBN1 SFXN1 APOB VPS13C CA1 WDR5 ELANE TMOD1 ANXA3 QSOX1 EMD TMEM263 TGM3 ANXA6 GNA13 VDAC1 SPTB COL22A1 POTEF FASN CEP192 TLN1 SERPINB1 MYH10 FLNB TPI1 CD47 CAPN1 LDHB HCFC2 KRT19 STOM PARVB TPP2 CORO1C KRT17 MSN CRHR2 HSPA1A HSP90B1 RAP2B BSG GAPDH ATP1A1 TFRC GNAI2 GSN CAPN5 PRKAR1A ATIC HBA1 VCP FGB TF BPI AZU1 APOH CA2 APEH KIAA0753 C3 TKT ANK3 CAD CAPZA1 ACTBL2 PRPS2 CAMP CAP1 GNAZ SLC25A5 GSR MDH2 ALDH1A1 HSPA8 PSMA7 TTN DIP2A CP ATP5F1A KRT2 NOTCH4 ENO1 SELENBP1 ACHE GDI2 HSPA1L ARL6IP5 UBA1 ANXA11 MAGI2 MPP1 RUSC2 CORO1A ACTG2 HP PSMA2 FBXO7 CCT5 SPTBN2 TMEM200A PRSS3 IDH2 PNPLA6 ABCC4 AHCY KRT77 F5 MYH9 SPTA1 VTN PRDX2 GP1BA C1QC CCT6A YWHAG HK1 TUBB PNP MMP8 TRIM59 RYR1 DLD ACTR3 PDIA6 CAT APOA1 VCL CYBRD1 ADD1 COL7A1 RAB8B LYN CD59 KRT9 CLIC1 PSMA6 EPB42 RPN1 ZDHHC8 RAN SCARA3 ESYT1 FNDC1 A1BG PSMA5 H2BC12 PGRMC2 SLC2A1 EPB41L2 PIEZO1 UBA52 RHCE CPOX SLC4A1 STEAP3 SURF4 ABCB6 THBS1 EPB41 CHIT1 DAAM1 MMP9 PSMD3 C4A PDIA3 HSPD1 SNPH ATP5F1B FLNA ATXN1L RAB11A ADD2 MPO ARHGEF10 CAND1 LYSMD4 NCEH1 HBB UGGT1 ATP2A3 ACTN1 SH3BGRL2 KRT4 ANK1 HPX ARHGDIB PI4K2A PSMC3 YWHAZ PHB1 UTP20 RNASE3 SLC14A1 ATP2B1 OXSR1 CFL1 ACTA1 GNAQ LTF EMILIN1 KRT73 KRT16 VDAC2 ITGB3 ALDOA LCP1 HRNR F13A1 PKM KRT14 PSMA1 AHRR FLOT1 CPT1C DOCK8 COL25A1 FN1 PGK1 PGLYRP1 DMTN ABCG2 SRC HRAS GP9 PTPRC AK9 KRT10 SPTAN1 SLC29A1 XK CTSG HRG ACO2 CKAP4 BLVRB HSPA9 SERPIND1 PLEK FGG HBZ CD44 PLG LMTK3 RNH1 RIPK4 ITGAM ALDOC RHAG PDCD6IP HBG1 KRT1 RPN2 H2AZ1 PRPS1 SLC25A6 EEF1G KRT5 HSPA5 ITIH2 BCAM ALB ITGA2B CCT3 HBD G6PD FLOT2 HSP90AA1 GP1BB SPTBN4 FGA ERMAP RAB7A RAP1B ACTB IPO5 ATP2B4 CCT8 ALDH16A1 GNB3 ITIH1 VDAC3 EPX CFB PFN1 STXBP2 PARD3 SLC2A3 HLA-B FERMT3 A2M TNFAIP3 FH LDHA GANAB KRT6A EPB41L3 PKLR POLR3B WDR1 UBR4

Column: 41598_2020_71096_MOESM1_ESM.xlsx-Table4_HU_treat_vs_SS_MP-Gene
Caption: mass spectrometry to quantify changes in the proteome of RBC lysates (see Supplemental Figure **1**)  Supplementary Tables
Genes (394): BLMH SLC2A3 FAT4 RAB8B SLC25A6 CD59 PRSS2 PKLR TMEM200A HLA-C CAT PSMA2 ANK3 PNPLA6 ACSL6 A1BG TGM3 MSN MGST3 RUSC2 GDI2 DYSF ELP3 CORO1A UGGT1 KERA VARS1 COL22A1 ARPC4 ERP44 PGRMC2 ARHGEF10 ATP5F1B POLR3B ALDH16A1 CAD CCT6A PRDX3 UBR3 SFXN1 CCT8 RPSA KRT6A ALDOA SPTBN4 MTHFD1 TRIM58 UQCRC2 CFL1 RAB6B KRT16 EMILIN1 THBS1 RAN C3 CDC42 CTSG LDHB GP9 CYBRD1 ANXA11 CORO1C TUBA1C FH PHB1 ACTR3 SOD2 TGM2 LMAN2 GNAQ KEL TRIM10 CLTCL1 COL10A1 NRAS CARM1 APRT IDH2 ENO1 ERMAP EPB41 SLC25A3 GNAI3 ACLY ATP2B4 ANXA2 PIEZO1 SURF4 ABCB10 RHCE ATP2B1 COL9A1 SBSN FLNB PA2G4 ACO2 PIP4K2A PTPRC UBA52 SLC4A1 ITGB3 SPTA1 VCL CAPZA1 RNASE3 ATP1A1 G6PD ECH1 GANAB RAB5C IPO5 VTN HLA-B HRAS LRP2 SLC1A5 LBR CKAP4 KRT9 LDHA ITIH2 ANK1 ATIC DLD EEF1A1 GPI GNAI2 AHNAK2 NNT COL24A1 ATP6V0A1 RAB7A AHCY WDR1 ANXA7 HBE1 MPO GP1BA DOCK8 GNA13 EZR HSPA1A C1QC CLIC1 ACTC1 BPGM AHNAK ACTG2 PKM ABCG2 HSPA9 ZDHHC8 RNH1 VDAC3 TUBB FBXO7 UBA1 HBG1 HADHA PRPS1 HBB HBM CD47 DIP2A CYB5R3 BCAM USP9X OXSR1 ACTBL2 CCT3 AZU1 STOML2 AP2A1 CCT2 CAPN1 PDIA6 RAP2B TPP2 LTF ATP5F1A MMP9 RAB11A KRT6C ATP2A3 AQP1 ITGAM ATP5PB XPO7 HSP90B1 VPS13C C4A QSOX1 MMP8 STEAP3 PLEK STXBP2 CCT5 C18orf63 MDH2 SERPINA1 PNP PRPS2 MYH10 ACTB CAP1 SPTBN2 PSMA6 SELENBP1 CD44 FLNA BSG ARHGDIB UQCRC1 H2BC12 TMOD1 HFE HBA1 HSPD1 APOB ANXA6 BTAF1 YWHAG EPB42 ALAD GNB3 MPP1 RHAG FGB PGK2 GAPDH H4C1 KRT10 ANXA1 PRTN3 CHIT1 APMAP CAMP PRDX6 RIPK4 HSP90AB1 CHI3L1 GLIPR2 ABCC4 ATP13A2 HMBS ABCB6 FGA PSMA1 FLOT2 GSN COL7A1 VDAC1 ANAPC1 PGK1 FLOT1 TLN1 FGG TRIM59 PLBD1 DECR1 SERPINB1 HSPA8 GP1BB HBD LYN RAB10 HPX EPX XK ADD2 GOT2 TF SQOR PI4K2A RPS18 CS PRKAR1A EEF1G VDAC2 SLC29A1 MYH14 PSMD3 FNDC1 TPI1 UBR4 ITGA2B CRHR2 KRT14 GNAS IQCN ATXN1L HSP90AA1 RPN1 COL16A1 HRNR ACTN1 TTN FERMT3 ACTN4 CLTC MYH11 MDN1 KRT1 RAP1B C1QB SLC14A1 KRT19 SLC25A5 CA2 EFR3B FECH GNAZ YWHAZ STX7 PPOX F5 ESYT1 SEC22B STOM GSTO1 FN1 HSPA5 VCP RPN2 PLEC NOTCH4 ALDOC CAND1 BLVRB FASN APEH RUVBL1 ENDOD1 BPI ALB HRG F13A1 A2M EMD LMTK3 CPT1C LCP1 TUFM KRT2 COL4A6 ARPC1B TMEM263 RPL7 CD36 TKT SDHA PDCD6IP LCN2 PARVB PDIA3 S100A9 ACTR2 KRT5 CANX SPTBN1 PFN1 SRC SPTB F11R PSMA7 HP PRDX2 C4BPA SPTAN1 ELANE MYH9 PHB2 WDR5 KRT77 POTEF ADD1 CA1 EEF2 SLC25A11 UNC13D CEP192 ARL6IP5 RYR1 PRSS3 SLC2A1 GOT1 ACTA1 TFRC ACADVL DLST CYBB EPB41L2 KRT8 CPOX

Column: 41598_2020_71096_MOESM1_ESM.xlsx-Table5_Pt1_SS_vs_HUtreat_RBClys-Gene
Caption: mass spectrometry to quantify changes in the proteome of RBC lysates (see Supplemental Figure **1**)  Supplementary Tables
Genes (225): MSN IPO9 GCLC PPP2R1A ACTB XPO1 KRT2 ALDH16A1 TNPO2 KRT5 ATP5F1A PGM2L1 AHNAK CCDC88B UBR4 ABCB6 LDHA ALB TPP2 USP15 CERK CTSG HPS3 PARK7 HBD GAPVD1 TKT GOT1 ZNF541 ATP6V1A HSPA1A ACLY EIF2S3 PAFAH1B3 ALDOC HAGH ACSL6 SLC2A1 PGM2 TPI1 TLN1 MYH10 DIAPH1 ZNF292 HSPA8 RTEL1 IPO7 KRT10 EPB42 IPO5 FBXO7 SPTAN1 EEF2 UROD PRDX1 SSH3 TCP1 CCT7 BLVRB CROCC2 UBA52 WDR1 PFKL AHCY MYH11 CORO7 COL7A1 RNF123 MTHFD1 ALDOA GCLM DMTN SPTB HPRT1 PRDX6 HMBS ABCE1 PRMT5 NEK3 RHAG CCT5 FLOT2 CAT ADSL PRSS2 KRT16 ADD1 PPFIA1 ATIC DPP3 PFAS BLVRA MYH14 STS GFUS HSP90AB1 RIC8A CCT2 TTLL12 HBE1 FH PEPD ANXA7 PRDX4 HUWE1 KPNB1 PRPS2 ALDH1A1 MPP1 FASN HBM GPR155 HBA1 PKLR GAPDH XPO7 ADD2 CDH24 EEF1A1 HSPA4 RAN KRT73 EPB41 APEH ANXA3 PSME2 VCP HBB TRIM58 SPTA1 GMPR UBE2O CAND1 PAICS G6PD ACTN1 CA1 RRM1 CARM1 USP9X CUL3 HRNR SNPH CA2 BLTP1 ACTA2 AZU1 MYH9 BPGM KRT17 ANK1 STOM CUL1 ACP1 EZR H4C1 HBG1 PSMA1 PSMC1 AGO2 NPEPPS UBA1 GSR KRT77 KRT6C CCT6A USP7 NME1 KRT8 MOCS3 PGD SELENBP1 TGM2 PRDX2 PSMD3 GDI2 LTF PRKD3 PSMD1 SLC4A1 FSCN1 KRT1 MDH1 ENO1 KRT9 EIF4A1 LDHB ARHGAP20 CCT8 AP2B1 ESD ALAD ACO1 FLOT1 PRSS3 MPO RNASEL ATP6V1H TUBA1C DNM2 USP5 KRT6A MOAP1 PA2G4 CAPN1 HSP90AA1 RNH1 CCT3 DDI2 PDCD6IP PRPSAP2 CLTC KRT14 PSMD2 EIF5A CLCN3 FLNA SPTBN2 NAPRT CCT4 TLR10 PGK1 PNP TGM3 FAH

Column: 41598_2020_71096_MOESM1_ESM.xlsx-Table6_Pt2_SS_vs_HUtreat_RBClys-Gene
Caption: mass spectrometry to quantify changes in the proteome of RBC lysates (see Supplemental Figure **1**)  Supplementary Tables
Genes (193): RHCE HSPA1A FBXO7 PGK1 KRT6A PSMC1 DCTN1 CA1 HBG1 ADGRL3 CAPN1 CCT8 MDH1 GATA4 GANAB SLC4A1 KRT9 ALAD GFUS PNP PRSS3 TLN1 CCT5 USP5 CCT2 HSP90AA1 CAND1 TKT PSMA7 HPRT1 TNRC6A SPTAN1 GCLC MYH10 UBA1 ANK1 PSMA2 LTF IDE ACP1 KRT16 PSMA1 PGD USP9X GAPDH DMTN CCT3 RNF123 GOT1 CCT7 KRT10 TPP2 EIF4A1 HBD KRT14 DIAPH1 PRSS1 BLVRA DSG1 MYH14 MSN TGM2 VCP EPB41 PSMA4 EEF2 TPI1 COL27A1 DHX9 SLC2A1 IPO7 KRT5 ANXA3 SPTA1 CLTCL1 SPTBN2 DPP3 PFKL IPO9 KPNB1 KRT8 KRT73 GDI2 CROCC FLNA ALDH16A1 ACTB TARS1 FERMT3 HRNR ALB NME1 FAH CTSG NAP1L1 PA2G4 UBE2O FLOT1 BPGM HBG2 UBR4 PPP2R1A ALDH1A1 ALDOA CCDC88A ADD1 TMEM200A ZNF219 CCT4 HSP90AB1 AHNAK KRT17 FASN PSMD2 PSMD3 LMO7 STOM H2BC12 HSP90B1 HMBS CDC42BPG ABCB6 PRDX1 ALDOC DDI2 HSPA4 AGO2 CLTC RAN SELENBP1 KRT77 BLVRB PRDX6 USP15 XPO1 H4C1 MOAP1 UBA52 PKLR LDHB PSMD1 ACLY HBA1 TCP1 XPO7 MYH9 CCT6A ADSL ANXA7 MPO DDB1 PEPD G6PD MTHFD1 PAFAH1B3 CA2 ADD2 EEF1A1 PFAS EPB42 LDHA SHROOM3 PARK7 STRN4 PKP1 CSPG4 ACTN1 PGM2 KRT19 PDCD6IP ATIC PRDX2 CAT RNH1 HBM HUWE1 PGM2L1 KRT1 HSPA8 ESD PRR36 TUBA1C SPTB KRT2 HBB FLNB KRT6C GAPVD1 MMP20 SPTBN4 SLC25A47 APEH IPO5

Column: 41598_2020_71096_MOESM1_ESM.xlsx-Table7_Pt1_SS_vs_HUtreat_MP-Gene
Caption: mass spectrometry to quantify changes in the proteome of RBC lysates (see Supplemental Figure **1**)  Supplementary Tables
Genes (301): FN1 SPTAN1 TTN PLEK C12orf42 HBD PGK1 F5 HSPD1 CAPN1 VARS1 PA2G4 NCEH1 SERPINA1 TUBA1C ITGA2B CAND1 ITGB3 CMIP RC3H1 ANXA1 UBA1 TUBB HBA1 MYH9 SLC4A1 INF2 BCAM ARPC4 TRIM58 ANXA3 FGB XPO7 C4BPA GAPDH RIPK4 VDAC1 PARVB RAN GNA13 HLA-A ANXA2 ACTN4 TF C1QC PSMA1 CAMP VCP CA2 CAT YWHAZ LYN FGG GNB3 TGM2 GNAQ POTEF TPI1 PRDX6 KRT14 GP1BB ABCB6 SQOR SLC2A1 RPN1 MYH14 SOD2 SBSN RHCE FNDC1 STEAP3 FERMT3 SLC25A5 CORO1A FCHO2 PNP C18orf63 ACTBL2 HSP90AB1 KRT73 HBB STXBP2 AP2A1 CS CASZ1 HSPA4 UBA52 EEF1A1 SPTBN4 GNAS EPB41L1 C4A RAB10 LDHB CNDP2 ADD1 PGK2 H4C1 HADHA BLVRB PRDX3 WDR1 GSTO1 SLC14A1 PRPS1 GP1BA KRT10 KRT2 ACTR3 ANXA7 G6PD PRSS2 HMBS CCT6A SELENBP1 KRT6A UNC13D SPTA1 CD59 RSU1 CA1 KRT6B EPB42 AP2B1 PRTN3 FLOT2 RAB11A TRIM10 TFRC ERMAP CDC42 ATP5F1A PDIA6 ATP5F1B HBE1 APEH CFL1 PIP4K2A A1BG RAB7A TKT KRT1 CORO1C PRKAR1A ATP6V0A1 PSMD3 HBG1 FECH STOM ALDOA CTSG EPB41 EHBP1L1 CYB5R3 COL4A1 EEF2 HSPA5 GOT2 ACTN1 PFN1 GDI2 SLC25A6 MDH2 SERPINB1 ABCG2 SFXN1 HSP90AA1 F11R SPTB FLNB DECR1 CLIC1 SLC2A3 CAPZA1 TUFM APRT BLTP1 ALPK2 MDH1 PGD PLG DDX55 F13A1 CD47 VDAC2 QSOX1 CKAP4 THBS1 MPO ATP1A1 IDH2 DLST FGA KRT17 CAD CCT3 ECH1 ACTB HRG HSPA1A HBM KRT5 VTN CRHR2 AZU1 PEX5 FLNA BSG H2BC12 LCN2 AHNAK2 CLTC LDHA MGST3 LMTK3 A2M HLA-B LCP1 RAB8B TMOD1 GLIPR2 PDIA3 GSTP1 MPP1 LTF CPOX ACTA1 VDAC3 ANKRD53 ARHGEF10 PDXK ARHGDIB ACSL6 EEF1G C3 MYH11 ANAPC1 GSN HSP90B1 ABCB10 ANXA6 ATP2B4 KRT19 ANK1 MYH10 ITGAM HSPA9 ALB HSPA8 PRDX2 KRT9 TLN1 MSN UQCRC2 MROH2B RAP1B UQCRC1 LMAN2 FILIP1 CANX MMP9 PRPS2 NRAS ENO1 PRSS3 DST VCL ELANE AHNAK ALDOC ENDOD1 ALAD ACO2 BPI UBR3 BPGM ANXA11 DYSF PKM ABCC4 PTPRC KEL MOGS RAP2B ACHE CAP1 PHB1 S100A9 RHAG RPSA GNAZ ADD2 GPI CISD2 FLOT1 PIEZO1 ARPC1B GNAI2 SLC1A5 DLD ACTR2

Column: 41598_2020_71096_MOESM1_ESM.xlsx-Table8_Pt2_SS_vs_HU_treat_MP-Gene
Caption: mass spectrometry to quantify changes in the proteome of RBC lysates (see Supplemental Figure **1**)  Supplementary Tables
Genes (289): PARVB GOT2 KRT9 HBA1 FBXO7 SLC4A1 FECH STXBP2 CAT DLD TFRC KRT77 ATP5F1B DNAAF11 PSMA7 VDAC3 KRT17 KRT10 TUFM CORO1C FNDC1 HLA-G CDC42 PHB1 WDR5 ANXA11 SERPINB1 HSP90AB1 ACLY CD47 FLNB GNAI2 G6PD CAPZB UBR4 GP1BB MDH2 FLOT1 LDHB HSPD1 PRDX3 SERPINA1 ANK3 GNB3 HRNR ATP1A2 ITGAM HBM PRDX4 YWHAZ ALDOC PSMA6 ITGA2B ANXA2 A2M STOM SLC25A5 CAMTA2 EPB41 ITGB3 TUBB MYH11 APEH PFN1 HPX RAB10 GDI2 EPB42 HLA-C SELENBP1 GNAI3 RAP2B ABCB10 LCN2 TRIM58 SLC2A1 PHB2 PRKAR1A MSN ERP44 TANC1 SLC25A6 PKLR KEL CCT4 HSPA1A HACD3 ATP5F1A KRT1 ATP1A1 HADHA HSPA5 TMEM200A SPTAN1 VDAC2 PSMD3 PSMA1 HPRT1 CD36 ACTN1 LYN ACHE KRT14 RPN1 FLOT2 CAMP PLEK RHCE PA2G4 GSN GP9 CKAP4 RAN ALDOA KRT16 PNP HRAS PRPS2 MMP9 MAN2B2 UNC5A PDIA3 CA1 FGG CLTC RSU1 AHCY PRDX6 UBA52 XPO7 HBG1 CFL1 EIF2S3 CORO1A ERMAP TPI1 VDAC1 ENDOD1 MYH9 F5 PGRMC2 GSTO1 MPP1 TUBA1C ACTB HBB ANXA1 WDR1 FN1 SPTA1 SLC1A5 HP TCP1 F11R SLC25A3 VTN CAPZA1 A1BG BPI PNPLA6 ALDH1A1 HSPA8 GNA13 HSP90AA1 EZR PTPRC ATIC CTSG ALB TTN LDHA SHANK3 ARHGEF10 CASZ1 HSP90B1 PIP4K2A MICALL1 KRT5 RAB11A CCT8 EPX ATP2B4 GNAQ AHNAK2 C3 HBD ADD1 SLC2A3 ACTA1 PKM YWHAG AP2A1 COL7A1 FZD7 FGA CHIT1 TKT GLIPR2 SOD2 CAND1 HBE1 RAB7A PSMB2 FERMT3 BLVRB TMOD1 C4A ABCB6 TLN1 GANAB ALDH16A1 FLNA CCDC93 RAP1B LTF CAP1 PCCB KRT6A CLIC1 ABCC4 SRC ADD3 HSPA9 SLC14A1 ANK1 CS RHAG CA2 CPOX VCP MYH10 KRT2 F13A1 PIEZO1 THBS1 COL16A1 SPTBN1 SDHA RPSA H4C1 ANXA6 ADD2 EEF1G BSG EPB41L3 PGK1 CLMN ALAD PRSS3 SPTB COL4A6 CAPN1 UQCRC1 ANXA7 UBA1 GP1BA VPS13C MPO ACO2 IPO5 ELANE PDIA6 DOCK8 CCT2 TF PRDX2 HELZ2 ACTG1 IDH2 FGB KRT6B ACTR3 FH ENO1 C4BPA POTEF AP2A2 VCL ACTBL2 CCT6A PRPS1 PRTN3 GOT1 H2BC12 GAPDH CCT3 CCT5 AZU1 BCAM
